Paper: PMC3849569
Gene lists read by software from the paper's tables and supplementary files (Rummagene). Names were converted to human gene symbols, whatever the organism studied; row order is not kept.

Column: emm2013115a.nxml--Symbol
Caption: obtained using PLGEM. A list of 95 significantly regulated phosphoproteins (P<0.006) is presented in **Table 1**  Differentially expressed phosphoproteins in SNU216-LR (P<0.006)PALLD—ANLNMAP1BLIMA1LMO7TNKS1BP1METMLLMARCKSFGFR1OPRAB8ANUMA1C10orf47FLNBTNS3AKAP12TJP1 (includes EG:21872)TOP2ALARP7ZYXRTN4GYS1LCP1EEF1B2NPM1MDC1AIM1 (includes EG:11630)AHNAKPTGES3ARHGAP29DDX21MKI67GRWD1PLEKHA7GTF2F1LIG1CGNDEKC2orf49CTDSPL2IRF2BP2ZNF185WDR62SHROOM3BMP2KHSPB1HNRNPUL2RRASVCLPTDSS1NOLC1MAP7D1SLTMBUD13 (includes EG:215051)RAD18TP53 (includes EG:22059)RSL1D1MPRIPTACC3TRIM24FAM83HPRCCAFAP1L2RB1EGFRIGF2RCAV2FAM134AXRN2OXSR1NOP56BCL2L13DDX24SLC26A2MLL2MYH9RBM25TRAFD1RALGAPA2KIAA1671TOP2BSTUB1KRT18RBM33DISP2EPHB2EPB41L1TJP3SRRM2HIRIP3TMX1
Genes (86): CAV2, KRT18, PALLD, BCL2L13, MDC1, MYH9, VCL, MARCKS, NUMA1, RSL1D1, SLTM, DEK, RALGAPA2, PLEKHA7, TRAFD1, RTN4, TRIM24, LMO7, RAB8A, KIAA1671, KMT2A, SRRM2, CEP43, TJP3, GTF2F1, LARP7, DDX24, ZNF185, SHROOM3, MPRIP, RAD18, GRWD1, MAP7D1, RBM33, DDX21, HSPB1, TOP2B, RBM25, RB1, XRN2, MKI67, RRAS, ANLN, IRF2BP2, PRCC, AKAP12, CGN, TACC3, TNS3, STUB1, CTDSPL2, MET, NPM1, ARHGAP29, GYS1, AHNAK, PTGES3, FLNB, NOP56, EEF1B2, EPHB2, RETREG2, LCP1, SACK1H, HNRNPUL2, PROSER2, TSLIG2, AFAP1L2, MAP1B, LIMA1, WDR62, BMP2K, PTDSS1, DISP2, IGF2R, TOP2A, NOLC1, TMX1, OXSR1, HIRIP3, EGFR, ZYX, SLC26A2, LIG1, EPB41L1, CNOT12
